Paper: PMC9780452
Source: Rummagene, which extracts columns of genes from supplementary tables. Genes are given as human symbols even where the study used another organism, and not in the table's order.

Column: fgene-13-1003366.pdf-3-Gene
Genes (19): AKAP3, ATP1B4, BCHE, C19orf33, C1orf105, CHGB, COMP, DHRS9, FAM110C, FHL2, HAS1, IGFBP2, KRT18, LBH, LRRC49, MSLN, MYOZ1, PRG4, RELN
